Gene lists read by software from the paper's tables and supplementary files (Rummagene). Names were converted to human gene symbols, whatever the organism studied; row order is not kept.

Genes (5): LMNTD1 OR2A14 ZNF480 C6 DNAH11
Column: 13040_2023_Article_321.nxml--gene_ID; 13040_2023_Article_321.nxml--gene_symbol
Caption: variants are filtered, followed by parallel determination of homozygous and heterozygous LoF variants (Table **2**)  The output of predicted LoF genes from WES in UKBB. This table shows the predicted LoF gene ID and symbol in columns 1 and 2, respectively. The third column represents the frequency of single-copy loss gene, while the fourth represents the frequency of two-copy losses gene. The rest of columns indicate the number of copy losses for each individual; 0 for not carrying LoF gene, 1 for sigle-copy LoF gene and 2 for two-copy LoF genesZNF480DNAH11IFLTD1C6OR2A14

Paper: PMC9893534
